Paper: PMC4719339
Gene lists read by software from the paper's tables and supplementary files (Rummagene). Names were converted to human gene symbols, whatever the organism studied; row order is not kept.

Column: 13075_2016_919_MOESM4_ESM.xlsx-Non_responders_3_months_txt-Unnamed_5
Genes (1627): TCF25, SLC22A6, MYL11, IL1RN, HDHD3, ANXA1, HS1BP3, TBC1D22A, BBLN, TMEM63B, DEDD, PLCG1, ATOH8, PCSK6, SIK3, ACLY, NR0B1, NEUROG1, CHAC1, CLUH, NMT1, ZNF71, SELENOW, C16orf95, DPP7, SQLE, TMEM134, LPCAT4, ABCB8, ZNRD2, ELFN2, NR1H4, ENSA, PXDC1, ABHD4, S100A7A, HUWE1, AK7, SLCO4A1, CDH4, NOS3, PLEKHJ1, DELE1, DAB1, CADM4, PPP6R3, NPHP4, PRSS36, BICRA, C12orf60, HAO2, WDR6, DRC1, WHRN, MASP2, ACTB, VRK3, C8orf82, TRIB3, ZRSR2, EGFR, AK8, GNL1, EP400, OSBPL1A, CCDC158, VSX1, ZFYVE27, CREBZF, HPS6, PAPPA, CLDN6, SMARCD3, NDRG1, EFCAB13, ATF5, FKBP8, SPG7, GLYCTK, GYPC, DEAF1, COPS8, DYRK1B, SLC27A5, IGF2BP1, RECQL5, FARSA, TMEM161A, ANGEL1, HAGH, SYNPO, IDH3B, STK11, IQCC, ZDHHC9, ABCB9, ELL2, PHRF1, HYAL2, ATP8A2, SAMD4B, SYMPK, SLC6A2, WWC1, RENBP, KRT33B, ST7L, ALOX15B, MAF1, NFATC1, NSD1, DESI1, PDRG1, COQ9, HS3ST2, DOHH, GPR101, MYG1, ATP6V0A1, RBFOX3, SLC26A1, ACTN1, PPP2R5D, RGMB, NOP9, MMP19, ANXA11, ADAM21, WDR83OS, ADAMTS18, NEK6, LYPLA2, POP7, CMKLR1, DMAP1, VCX2, PLAAT2, CDK15, MT1F, OBSL1, YJU2B, IDUA, RAPGEF1, PDLIM7, TNFRSF8, SGTA, TRAPPC9, CNPPD1, TACR1, FOXJ2, POLD4, INKA2, NOS1, GPS2, NOS2, GJC2, TAL1, PRKCZ, WNT7B, XPO6, NES, COL26A1, KRT5, TRMU, MLXIP, ACRBP, DPP6, GPATCH3, NUDT16, ANPEP, HDAC5, IKBKG, SLC25A25, ASPSCR1, MCRS1, STK40, GIPC3, MAFF, SYCN, TAF6, SMOC2, PIGL, SPINK6, ZNF777, EIF3K, NFYC, RING1, C8G, PAF1, UROD, CUL7, TRIP6, PRMT7, SMARCA4, EBP, OGFOD3, MAPK8, USP22, BANP, ULK3, FHL2, OR1C1, MAP1LC3A, GAK, NLRP5, AATF, SPINK1, CIZ1, RNPS1, HIF1AN, ZNF296, ATF7, UBAP2L, IPO5, CCNL2, RTL5, SPTBN4, DDX31, ECSIT, TMEM184A, BMS1, OGFOD2, TUBB3, UBA1, ISY1, EXOC3, SNN, ITPKC, COQ4, STYXL1, MYL5, MCRIP1, KIF16B, POU3F2, SLC6A7, GYS1, NR4A3, FAF1, CEP41, KAT5, CD4, KMT5C, AVPR1A, ZNF358, GLRA2, PPM1J, TPD52L2, DLL3, SEMA3F, AIP, ERG28, ATP11A, JHY, RAB5B, MAMDC4, TBL3, MPG, DOLPP1, LMCD1, KCNC4, EIF6, WDR81, LRMDA, UCKL1, LIN37, DCPS, SNX33, DDX41, GOT1L1, CFAP126, C3orf62, CDK18, DUSP9, PIK3IP1, TECR, IMPDH2, OTUB2, PNPLA7, AMACR, ITGA8, APOC3, PTGES, HPCAL1, EHD1, SLC8A3, NME3, ARL2, TRAP1, FOXK1, GDPD5, HS6ST2, ZNF324B, USF2, PEBP4, CLTA, DHX8, TOM1, ATP7A, PCGF1, EPM2A, PCDHGC4, PRPF31, TTLL3, PTPN5, ADAM11, CTNS, POLM, TYK2, SDS, ZNF331, ANGPTL4, USP2, ASRGL1, SFTPC, PANX2, FKRP, NTN3, VPS72, TP53BP1, OR52D1, STIP1, RAB40C, ZNF496, CXCR1, MCF2L, FAAP100, AGMAT, ITPKB, CCS, ANKRD37, KRTAP5-8, ELAVL3, MRM1, SUSD3, RCCD1, SPRY4, CNNM3, UNC5A, ARHGAP10, ADORA3, BABAM2, DIXDC1, KRT9, COL4A4, FARS2, EDC3, RHOC, RPL28, AVPR2, NECTIN2, KRT76, DCTN1, ATAD3C, HAND2, SMAGP, MECR, CA1, TAC1, LAMA5, HIF3A, ELOVL5, ARHGEF28, USHBP1, YIPF3, DDIT4, ACADVL, MED24, MAP2K5, NXPH2, MBOAT7, EIF2B3, KCNK7, SNU13, TPM2, SNRNP70, HSD17B2, ING5, WFS1, AVEN, XPO5, ADGRV1, UQCC4, TINF2, TBC1D16, CDT1, IFITM10, HSP90AB1, PIP4P1, ANKRD52, SNAI1, MROH8, SMARCD1, TMEM205, BTRC, TNFSF15, RBM5, PHC2, FBXO31, LETM1, TRPC4AP, PLD3, TIE1, DPF2, TAAR5, HAUS7, PYGB, MAPK12, SPX, ZNF414, LGALS1, PLXNA3, ACOT11, SEMA7A, ASCL3, MYO9B, ATP5F1D, BAP1, DHPS, NAAA, COX7A1, NPR3, HARS1, JAG2, RBKS, KLHL22, CHKB, ILK, BBS1, ZMIZ2, NR4A1, MRPL41, HSPG2, GTF2H4, ELL, NDUFA11, KLF16, CHST3, HEXA, WASL, LRRC27, ANTXR1, PPP2R1A, NDST1, ZC3H18, KRTAP1-5, SLC25A6, TRIR, FBXO38, PRSS22, TRMT1, PRR14, FN3KRP, ACO2, SH2D2A, MAP3K19, ARHGEF5, DEF8, LDB3, VPS39, CDCA4, PIGU, CT55, MAPKAP1, SELENOO, FXYD5, GPI, KCNAB2, HMG20B, SF3B2, UBXN1, VPS28, LCT, UNC45A, HNF1B, ZFYVE19, UBQLN4, TNFRSF10B, CCNJL, TMX4, DPF3, STUB1, COPZ2, WFDC2, S100A14, RFXANK, NOTCH3, FBN2, PHF2, MID2, KMT2B, NUP188, MSRB2, HOXD4, TUBB4B, ZNF862, UNK, PPIL6, CIB2, CDK10, STYX, LPP, RBM10, CUTA, MCOLN1, GPS1, THNSL2, ZNF3, PTRH1, PPM1H, CADM3, NFKBIB, SLC24A3, MAP3K3, YPEL3, TEX261, PTBP1, FAAH, CLTB, HMCES, H2AC15, METTL17, MAPK1, SLC10A7, STK36, PCDHGB5, PLPP7, IL17B, SLX4, CTC1, FANCA, MSI2, FAM193B, UQCR10, RASSF1, RCC1, RASGRF1, MATR3, ATP23, BICDL1, EXOSC2, ATP5MC2, MAPK8IP2, HES4, KCNIP3, KIF5C, ENTR1, DNAH10, FOSL2, CACNA1C, IDH3G, MVB12A, SENP3, PHF13, JMJD6, LSP1, ANKRD55, DMAC2, VILL, TNPO2, TMEM222, PRLR, DIPK2B, SAMD1, TPRN, DNAJC4, BMPER, FAHD2A, RNASEH2C, SMCO1, LRFN2, FAH, CCDC60, PACS2, ASB6, CPLX1, MAST3, ANXA6, ZNF479, HES2, MOB2, TTLL12, ACTMAP, NTN1, CA12, CFDP1, ANAPC2, POLE4, CDK2AP2, GGA1, STK4, HNRNPM, RABEPK, TEAD4, IER3, KCNN1, PER1, BRF2, COX5B, FIS1, CHMP4A, PPME1, RRP12, GLDN, HCFC1R1, SLC75A1, ST3GAL4, SPACDR, AKR7A3, NAA40, ZBTB17, PKHD1, TMEM59L, G6PD, ATG9A, BFSP1, GTF3C5, ACP4, SLC2A8, LY6G5C, SIPA1L3, KCTD15, MYH14, NPIPA1, PQBP1, BCL2L14, CPNE1, MAGI1, CCND3, P3H2, PEMT, ILF3, LMO1, TSPAN16, MEN1, SHANK3, C2CD2L, FAM53A, SRRT, CADM2, COMMD1, KLF13, ELK4, BCL2L1, GRAMD1A, CDK5, PHLDB3, GMDS, GGT7, OR51E2, NXPE1, PI3, FAM187B, LAGE3, UCK1, CERS2, DLGAP4, FAM181B, CDC25B, SMTN, SLC35H1, TFF2, NSDHL, B4GALT7, IL33R, PSCA, MEOX1, SLC35E1, CIRBP, RPP25L, ENDOG, CDHR5, ZSCAN20, NDUFS7, PPIA, TRIM28, FBXW4, ULBP3, CRLF2, PLXNB1, TOR1A, PRR29, ULBP2, SUPT6H, ECH1, TMEM259, JUND, ARHGAP22, GLYR1, COL2A1, SMC1B, BRD4, SNRNP25, DXO, IPO13, MCM3, KDM4B, SMG5, ATP13A1, C1orf115, FGF21, DLG4, AGFG2, NLGN4X, MCM7, SOHLH1, NPFF, NCDN, LAMA3, PES1, UBQLNL, NEK9, BARX2, PCIF1, GAD2, MEGF8, AKR7A2, GSK3A, FTSJ3, ACAP1, SYT6, DNAJB2, MAGIX, BCL7B, JADE2, PMM1, TSPAN4, PTX3, CFAP95, ATP6V0C, FIBP, SOX2, FKBP4, TADA3, BHLHE23, RASGRP4, FLOT1, TMEM11, ARRB1, CAPN3, ADGRA2, ENOX1, ARHGAP44, APOA4, APOL4, RRP1, ABL1, SH2B1, GUCY2F, DTNA, MMS19, TSC22D4, NPRL2, TBC1D2B, SSNA1, TMC1, ABCC2, RDH11, MICAL3, RGR, ERGIC3, ADCY4, MYO7A, MYBPC1, ABCC12, MAP7D1, SAMD14, CBX5, PLA2G7, ESAM, POLR3K, H2AJ, CYB5R5, CLEC16A, CFAP251, KLF9, RGS11, ARHGAP35, DFFA, RAB29, LAD1, CACNG3, KCNJ5, PRR23E, GP2, SIM1, GATD1, POLD2, SFN, AAMP, SRM, USE1, BCAM, CGN, TMEM201, DHCR24, SLC5A6, SMARCD2, ABI2, MGAT3, POLR1D, PCLO, SLC66A1, TRIM42, POLH, CLSTN3, EXD3, BORCS8, POMGNT1, CRTC2, PAOX, ADAMTS9, KHNYN, CEP170B, UROS, FST, AFDN, DDC, ART1, MOG, SLC44A4, KSR2, IPO4, ENKD1, TK1, THEM6, LIN7A, SFTPA2, GPER1, LRRC72, SPTB, CEP164, GALR3, ACD, ZAN, PLEKHM2, CAMKK1, N4BP1, NICN1, CEBPD, CYC1, NOC2L, ESPN, AGPAT1, GABRQ, DNMT3L, TMEM184B, SIVA1, QTRT1, PPP1R15A, SLC22A25, ABHD1, COPS7A, ZFAND2B, FGD1, MORN1, NQO1, CCDC172, SLC5A8, SZT2, TACR2, SLC6A4, LRP3, HERPUD1, RBFOX1, EMSY, CDH26, VIL1, ENTREP3, QPRT, CNNM2, ACTR1A, ST8SIA3, GGN, HSPB1, HNRNPA2B1, TAGLN3, GRHPR, ADIG, TTC38, C14orf93, TGM4, PRKAG1, MED22, ACAN, CNMD, DENND5B, LSM2, SPTAN1, TLR9, MUTYH, TIMM44, ALDH16A1, TSR3, ARHGEF2, MYO15B, MMP7, UBE3B, PON2, PHF20, TOB2, WNT3, ST6GALNAC6, EIF2B4, IRF2BP1, GMPPA, ANGPTL6, FCHSD1, TNIP1, DDA1, CLTCL1, COG4, AURKAIP1, BRD2, VAC14, ANKRD16, ZNF740, TMCC2, TINCR, BRD7, SLC38A10, TBCB, TCEA2, DNAJC5B, RHCE, FAM229A, WDR74, DALRD3, NETO1, PITPNC1, COL19A1, BCAP31, PIDD1, PITPNM1, FAM53C, BCAT2, STOML1, TK2, PEG10, PDE4D, OPLAH, KRT7, SEC24C, ZSWIM8, DDB1, AMPD3, ENPP3, TBCD, ULK1, AHSA1, MYL4, GTSF1L, RGS8, TTBK1, ASL, GIGYF1, OGFR, SOX1, TNIK, ETV4, CLPTM1, NPM3, CNTNAP4, CABLES2, CYTH2, NRDE2, SERPINE1, LGALS3, POP4, RAB6B, NDUFB11, PDXK, INF2, IL17RC, STOML2, TMEM187, SPATA2, MICOS13, TRIM31, SRF, FBRS, NT5M, STRADA, GPR107, KAT2A, DPP9, PRKCB, ERCC2, SREBF2, FSTL1, RPUSD4, ADGRG3, CASP8, BABAM1, SYT7, ARMH3, EDN1, SRC, KCNS2, UBE2D4, ARFGAP1, TTC21A, WARS2, PI4KB, HS3ST4, SH3PXD2B, PIN1, CLN8, IGFBP3, HSD17B1, NLRP10, PHF1, HSPA1L, DNM2, ATPAF2, GNA12, BNIP1, TMT1B, USP19, SPRY1, PLAC1, ZNF592, SPHK2, MSX2, XPNPEP3, CLPP, SSBP3, LMBR1L, RAVER1, COL13A1, FERMT1, TECPR1, FASTK, CYTL1, GPR78, IVD, TNFRSF14, HYI, RAD9A, MPRIP, ZNF783, HIGD2A, ACAP3, CREB3L1, ARHGAP17, NSFL1C, HSPA4, ACTR1B, CCHCR1, RPL18, NKX3-1, TMEM120A, SCAMP3, SUGP2, RAB7B, SFTPD, H1-1, CHTF8, CDC42EP2, MRPL37, PSMD4, TBC1D9B, LEMD2, DNAH1, PATJ, PNKP, GDF15, WDR5, SDHAF1, ACTN2, CTSA, LOXHD1, MIB2, DHX9, ZNF138, EARS2, HDAC11, NCOA5, OPRK1, SMG9, SPSB1, ASPRV1, C11orf86, PLOD2, NCAPH2, NOX5, AARS1, DUS1L, KMT5A, GFM1, CLCF1, CELF4, ACSBG1, TCF21, TUBB2A, RABGGTA, TONSL, PICK1, GRIPAP1, ENTPD5, RNH1, GSS, LMF2, C1orf122, PDGFB, FAM193A, TEPSIN, ZMYND19, MYDGF, ALKBH7, CTTN, SPATA24, WHR1, NOL6, NCOR2, NDUFV1, ZNF598, SAMD4A, NR1I3, MSTO1, AAR2, MGST3, EFCAB5, MYT1L, TOLLIP, CARMIL1, SCARB1, APRT, ATRIP, ZSWIM7, PRMT1, CAMK4, ADGRB2, RNF41, TKTL1, MCAT, HGS, SLIT3, COMMD4, IL1R1, SPIDR, NOP2, MIF4GD, ABCC5, AGXT, VAMP2, MUS81, WFDC3, PIEZO1, OR10C1, HOXD11, KRTAP4-3, SLC14A2, KIF5A, CAMKMT, MAEA, KIF25, NISCH, CBL, XRRA1, RAMP3, CHRM3, OGDHL, ACTN3, GSTM5, MT1X, UBL7, LRFN3, THAP3, EPS8L1, VPS52, RGS4, SEC14L2, SRD5A1, SLC50A1, SCRN2, KIFC1, PPDPF, SLC25A27, LRRC41, UBFD1, CXXC1, FLII, SATB1, PPP1R17, DNAJB5, CLCA2, TRIM10, CHCHD6, RAB3B, THAP4, CLDN14, ARHGEF7, POMT2, LARP6, SCAMP2, SLC37A4, RNASEH2A, SEMA6B, PCED1A, DCSTAMP, TSPAN9, LDLR, PDZRN3, SIRT6, PPIL2, THPO, DEFA6, PPP6R2, DHRS12, MRPL2, MON1A, KRT6B, ZZEF1, GINS4, ADGRG1, EML3, FCN2, NFATC4, BRD9, ADCY5, RPUSD1, RIPOR1, CSNK1E, ABCF2, STS, GPC1, BMP1, WDR54, HECTD3, PRKCD, LYRM4, KCNJ3, ZNF219, TCHP, UBE2B, SPOCD1, CARHSP1, NPLOC4, SLC12A3, MOSPD3, SAMD10, PIGO, NTPCR, CCL22, POMZP3, STAG3, NIBAN3, CBLL2, NAB2, ENO3, ATG16L2, ATP9B, MASP1, CASP2, HBB, SMURF1, NUP153, S100A16, DYNLRB1, HDAC6, NAPA, FAM174C, MBD6, FBF1, SHC3, PEAK1, KLF17, KIFC3, CACNB1, ATP6V1F, HIP1R, HPX, OR13C4, EHD2, MELTF, TMPRSS13, GABRB3, CTSW, LMO4, C6orf136, MIIP, WIZ, NHP2, CHRNA4, BPIFB6, SLC25A35, RAD18, WNT6, PRDX5, GTF3C1, LRTM1, MAN1B1, WWTR1, TMEM234, NLE1, PIAS4, SLC1A5, DNAJB12, PRSS53, CTDP1, ADCY9, USP20, ZBTB40, CACNA1H, TIMM22, PYM1, LRGUK, QSOX1, CHTF18, RARB, NAT9, ZNF446, GET4, RGL2, ARFGAP2, CNTROB, CHCHD2, ZNF335, ANKRD60, SCAMP4, TP53AIP1, TAGLN, TRIM9, SLC13A3, CDCA2, CREB3, POLDIP2, OSBPL7, SCTR, HABP4, ELAPOR1, HSF1, TUBGCP6, FAM50A, ABCF3, ZNF599, NR2C2AP, BAIAP2, RNF40, BCAR1, HNMT, NHLRC4, SPIRE2, BAG6, KPLCE, ZNF341, CIDEB, IER5L, CASR, DCAF15, RXRB, GAA, NADK, TMEM8B, FBH1, EIF4E2, TNFRSF25, POLR2E, CENPT, EXOSC5, TSPAN18, WDR91, CDH6, MAFK, SLC16A5, UTF1, TTC9B, MGMT, PRRG3, UBR4, ABTB2, STX1B, PPP1R3F, PKP3, LENG8, BCL7C, ADPRHL1, TAOK2, MYO1E, AP1M1, MIPEP, IFT27, PARP6, MICU1, LUC7L, MT1G, CAMTA2, TMEM272, FCGRT, RAP1GAP, HEXD, PSMB4, BLTP3A, POLN, USP21, AKR1B1, PLEKHG2, AGO1, STX10, RPL31, C1QL1, SLC25A11, RTBDN, SNAPC4, ADAMTS13, NRIP3, RNF24, SLC25A39, GLE1, CCNT1, SLC35A4, SV2C, SLCO2A1, CNKSR3, KLF6, ZSCAN12, HUS1, SIN3B, GH2, C1orf159, INTS11, DCLK2, ENTPD6, TAF8, CTNND2, GPAA1, ASIC4, SHANK2, COX4I1, MT1HL1, APEX1, WDR13, MDGA1, SETD4, PABPC1L, CCKBR, ZDHHC4, EXOG, FGF3, COX8A, NEMP1, RIMS3, LRRC46, MS4A12, HSD11B1L, RGP1, FTCD, CCL23, TTC31, NELFCD, METTL16, SMOC1, CAPN5, ZNF384, GATAD2A, ATAT1, KCNK9, VPS4A, SRP68, CHLSN, SCAND1, TBC1D13, FAM162A, BIN1, IGSF1, MANBAL, CRELD1, HSF4, FITM2, CAPNS1, GBA2, DLK2, SIGLEC6, METRNL, GUCA2A, LARGE1, POLR2L, COLEC10, TFE3, BTBD9, EHMT2, PLXND1, NAA10, NME4, TCF19, VARS2, CTIF, PIP5KL1, PACSIN2, IFT122, BORCS5, TP53I13, HACL2, SLC25A1, PLVAP, PITHD1, PLEKHM1, VWCE, MSR1, RSPH3, PPIH, AKAP8L, TMC4, SEMA4C, PLD2, MCM2, MFSD2A, BMP8A, KIF6, NCR1, COL6A2, DCUN1D3, GRB7, PRRC2A, GNMT, MKS1, ZNF444, CCL24, ATXN2L, AGRN, NCKIPSD, ECE2, SOX6, TRIM67, NR1H2, VAX2, DAZAP1, E4F1, TGFA, ATG4B, POLR2A, KLK13, RNF26, HGF, FHIP1B, SNCG, FOXRED2, OXT, ACSF2, BANF1, SPPL2B, ASTN2, GPR176, BCS1L, YIPF2, FAM174B, SLC13A2, MAG, THAP2, CACNA1G, GOLGA7B, FGD2, ATG101, ADD2, TRIM11, KRTAP4-11, ARAP3, LTF, MYO10, SMG7, PRDM15, GRK1, ATP6V0D2, DOCK6, CAMK2G, STIM1, TTC23, CLDN9, RNF39, ACVR2B, BAZ1B, SARM1, NOXA1, EIF3B, MTLN, SEC14L1, TNFRSF12A, ALDH4A1, MYL6, CDK6, SCN2A, CACNA2D2, PPP5C, POFUT2, FBL, BDNF, ALS2CL, MT1H, FGFR3, POLR2I, TOM1L2, CC2D1A, XTBD1, TMIE, DKK4, DCAKD, CTRL, TMUB1, RBFA, NOP16, BAG4, TM4SF4, FILIP1, LRFN4, PEX16, PEF1, RBM42, ABCB6, TJAP1, STMN1, HTRA2, NRL, OTUB1, SNX12, UPF1, ADGRG4, CRH, ARHGEF25, TRPM6, COBL, PALM3, GADD45B, PDIA2, TRIM41, LMOD1, CEBPE, NXPH4

Column: 13075_2016_919_MOESM4_ESM.xlsx-Non_responders_3_months_txt-Unnamed_12
Genes (543): SLC7A2, SLC24A3, LRRC8C, VRK3, PHLDB3, CYTH2, SEC14L1, ALK, SLC50A1, SUCLG2, SLCO1C1, PKDCC, MYL12A, PKNOX2, TTC9B, CDC42EP3, TBC1D2B, SKIL, KIR2DL2, PRR22, ZNF253, TMPRSS13, SLC7A5, MAEA, IL6ST, CERS6, STRBP, NFKBIA, PLEKHG2, IQGAP2, GPR107, RASSF5, GSTK1, PPP1R16B, ASB3, HIF1AN, TLE1, PABIR1, XTBD1, SPAG8, PHGDH, KCNH6, ABCG4, CALHM6, PDSS1, ASPNAT, TRIM26, ISL2, RNF157, CD24, ZNF264, KDM4B, PEA15, PNRC1, STX11, KISS1R, CRYBA4, FGD2, HUWE1, OGFOD2, SCRN1, FBXL6, HAND2, POLB, CLN8, ATF5, TGM6, TET3, TMEM37, VSX1, RC3H1, WNK2, FAM107B, PLA1A, RMI2, LDLR, ARHGEF12, FANCA, YME1L1, LRRFIP2, MYO5B, RB1, TRIB3, GABRB3, SLC25A28, DNTT, IL1RN, STIP1, DBF4B, GBA3, SPC25, OAS3, IKZF3, LIMD2, TBC1D9, GYPC, MMP9, TSPAN32, XPO7, HPX, FGF12, SLC38A1, CCM2L, IL31RA, PIP5K1B, AVPR2, REPIN1, PIKFYVE, FAM124A, ATP23, CYC1, SULT1C2, MMP7, ZBTB42, ITPKB, WFS1, RAB30, FXYD7, KRT78, PLEKHA6, UGT1A1, F2R, RERE, ADGRG1, UBE2G1, ZNFX1, SLC29A4, CTIF, ZNF117, CHRDL2, SYVN1, UBE2L3, ING5, AIFM1, DDIT4, CDK2AP2, ANGPT2, ACAA1, PHKG2, NAF1, SIDT1, YBEY, ANKRD22, SH3GLB1, MED29, DESI2, TFF2, CD40, IPO5, H2AP, TMEM238L, ENPP2, SBF1, CCL23, NFKB1, SLC38A10, RBM46, TFCP2, ARL8A, FLT3, RHOXF1, STAP2, EXOSC5, RMND5B, DDX51, TPCN2, GLIPR2, TMEM131L, PPM1K, ADD2, SMAD2, HLA-DPB1, TRPM5, CHAC2, PPP2R2D, MPV17, B4GALNT4, GOLIM4, WDR74, FILIP1, ICAM2, HIP1R, MAP6, GYPB, RGS4, HMCES, ELMO2, LONP2, ANKS1B, SMARCD3, VNN1, MOV10L1, ZNF789, TMOD2, CCL24, PLD6, CDHR1, KCNJ5, TNFSF15, MRAS, SCAND3, SYN2, IFIT3, KLF6, MYH14, CX3CL1, NAALAD2, CCDC13, SYT6, TMEM151B, APOL4, CACTIN, NXF3, CHRNB1, CASR, ADRB2, YWHAZ, WWP2, NNAT, MEOX1, MYL5, VAMP5, GNG2, ATP11B, BIK, CCL7, OR51I2, CLCN5, DGAT2, MDFIC, STARD5, TXNL4B, VIPAS39, KLHL5, DUSP4, ARHGAP31, TPGS2, LSS, FAT2, BRF2, RNF213, NDUFS7, SLC35F2, NADK, THRAP3, SCARF1, TTC17, PPP1R3F, MMD2, GEN1, CYFIP2, ART3, DHRS9, C3orf70, APBA2, ACSBG1, POLH, SOCS1, EARS2, SLC1A7, NAV2, MMP12, MYBPC3, TMC1, NEXN, SRL, PIDD1, MRAP, SIK1, MUC13, CRELD1, VAC14, CRYBB2, TAFA1, CDKL2, ISY1, S100A7, DISP2, ESYT1, CRH, ERAP1, CDK12, MAP4K2, SERPIND1, FCAR, ARID5B, TAGLN3, SPHK2, KLF12, INF2, PLA2G7, JAKMIP2, MGST3, SLC9C2, GK, OPRK1, KLF14, ZC3H18, KLRD1, AMZ2, LARP1, ELK4, ISOC1, EPB42, DESI1, AFF1, EFCAB5, KCNA2, GATA1, INHBB, C1QTNF9, LYPD6B, TONSL, NRDE2, SZT2, ISG15, LRRC41, LEMD2, CHFR, MREG, PBX1, ABCB11, DPP6, IL32, XDH, PBXIP1, PATZ1, SUGP2, FLT3LG, CHIT1, PDE11A, MASP1, FCRL3, PRKCD, STYX, NOC2L, RDH5, MGLL, ZC2HC1B, IFIH1, ZRSR2, ACSF2, CNTNAP4, ANKRD16, IFI6, TBC1D1, SOD3, DHPS, GGA3, ALAS1, DDA1, H2BC21, H2BC9, PRSS16, EP300, POLR2L, LY6E, CTRL, MAP3K19, SEMA3B, RALA, AK7, MAPK1IP1L, RIGI, LGALS3, BCL2, HIPK2, KPNA4, TPD52, YRDC, MIDN, HK2, CCDC169, SYAP1, COL4A3, CHRNA10, MCM4, B3GNT6, ARHGEF7, ASAH1, GYG2, GNLY, EWSR1, EID3, NOS2, CCDC88A, TNFRSF14, SLAMF7, ATP8A1, SYNE2, SLC25A51, SLC37A1, MX1, BCAR3, MOB1A, PEG10, TINF2, SLC66A3, ZNF530, DTX4, SPEN, UVSSA, SUB1, YBX2, DNAJB5, RHEBL1, MCRS1, TEPSIN, WASL, CAMK1G, EIF5A, NDUFA2, TBX2, JADE3, FGFR2, F3, ZNF296, MSTO1, HSD17B8, POC1A, CLMN, PSMF1, SZRD1, DCPS, BLTP3A, C6orf52, QKI, MANEA, CCL20, GNS, ACACB, ANGPT1, CDS1, CEACAM7, TTLL2, TTBK1, LCNL1, UTP6, TIRAP, PPP6C, SLC25A42, GATA3, UBALD2, FBXO6, H1-8, TNIP1, C19orf12, EGFL6, C2CD3, DDT, MAOB, ABCB5, SLC19A1, MME, MRPS15, CBY2, TNS1, INPP4B, FAM241A, SIK3, RNGTT, TRARG1, FHDC1, GPLD1, ADCY5, PRKCH, ZNF706, RAD51B, RAPGEF3, MAP1LC3A, ORC1, PIGG, COL6A6, ALDOB, BCL2L15, TMEM164, PBX4, SLC25A16, LPCAT4, AKIRIN2, ZBTB32, HIF3A, DEPDC1B, MS4A12, TBC1D9B, SLAMF1, TRIM16, CCDC85A, PAGE1, RBCK1, BTRC, FBXO38, HKDC1, ELMOD3, PDCD2L, DNAJB12, ORMDL3, NELL2, PEBP4, HTR7, ABCB9, HIGD2A, SPC24, PDXK, CLCA2, BMP2, HTR1B, OAS2, NFYC, HRK, PDGFB, PGD, INSYN1, PCNX1, CYTH4, SP140L, MRPS6, IDO2, SAMD4A, MAPT, TF, CFLAR, KHNYN, UBE2H, GLI2, ANGPTL8, ZSCAN9, CEACAM1, ATP2A3, NDST1, TTLL11, SPSB4, ENO3, DIPK1B, PPP1R9A, ELK1, FOXN2, TNFAIP2, INPP4A, NCR1, RYR1, TRIM69, NPR3
